Paper: PMC11058259
Gene lists read by software from the paper's tables and supplementary files (Rummagene). Names were converted to human gene symbols, whatever the organism studied; row order is not kept.

Column: 41416_2024_2632_MOESM5_ESM.xlsx-Table_S3-Unnamed_1
Genes (6): PRRX1, GREM1, ACTB, ID2, TWIST1, CDH2
